Source: Rummagene, which extracts columns of genes from supplementary tables. Genes are given as human symbols even where the study used another organism, and not in the table's order.

Genes (10): TNFRSF9, CD2, CD40, CD27, TNFRSF18, TNFRSF14, CD226, ICOS, CD28, TNFRSF4
Column: v1.xml-Table_1-Gene

Genes (10): TNFSF18, CD80, ICOSLG, TNFSF14, TNFSF4, CD86, TNFSF9, CD40LG, CD58, CD70
Column: v1.xml-Table_2-Gene

Genes (6): TNFRSF4, CD27, ICOS, TNFRSF18, CD40, CD2
Column: v1.xml-Table_2-Cognate_Receptor_s

Genes (12): VSIR, HAVCR2, CD96, TIGIT, LAG3, CEACAM1, PVRIG, SELPLG, BTLA, CTLA4, PDCD1, CD160
Column: v1.xml-Table_3-Gene

Genes (6): FGL1, LGALS9, NECTIN2, CD274, PDCD1LG2, PVR
Column: v1.xml-Table_4-Gene

Genes (8): CD276, CTLA4, VTCN1, TIGIT, CD274, CD70, CD58, VSIR
Column: v1.xml-Table_6-Immune_Checkpoint

Paper: PMC13600086
